Paper: PMC12873230
Gene lists read by software from the paper's tables and supplementary files (Rummagene). Names were converted to human gene symbols, whatever the organism studied; row order is not kept.

Column: 41598_2026_35255_MOESM1_ESM.xlsx-Table_S1-Master_Gene_Symbol
Genes (1932): A1BG, A2M, A2ML1, AADAT, AARS1, ABAT, ABCB1, ABCB11, ABCC2, ABCF1, ABCG2, ABCG5, ABCG8, ABHD17C, ABRACL, ABRAXAS2, ACAA1, ACAA2, ACADM, ACADS, ACADVL, ACE, ACE2, ACLY, ACO1, ACO2, ACOT11, ACOT7, ACOX1, ACP1, ACP2, ACP3, ACSL1, ACSL5, ACTN1, ACTN2, ACTN4, ACTR10, ACTR1B, ACTR2, ACTR3, ACY1, ACY3, ADA, ADAM10, ADAM9, ADAMDEC1, ADGRE2, ADGRE5, ADGRG3, ADGRG6, ADGRG7, ADH1C, ADH4, ADH5, ADH6, ADIPOQ, ADK, ADSL, ADSS2, AEBP1, AFM, AGA, AGL, AGMAT, AGO2, AGPS, AGR2, AGR3, AGRN, AGT, AHCY, AHCYL1, AHSA1, AHSG, AIFM1, AIMP1, AK1, AK2, AKAP7, AKR1A1, AKR1B10, AKR1C3, AKR7A3, ALAD, ALB, ALDH16A1, ALDH1A1, ALDH2, ALDH3A2, ALDH3B1, ALDH6A1, ALDH7A1, ALDH9A1, ALDOA, ALDOB, ALOX15, ALOX5, ALOX5AP, ALPI, ALPL, AMBP, AMPD3, AMY1B, AMY2A, AMY2B, ANG, ANK1, ANKS4B, ANO6, ANPEP, ANXA1, ANXA10, ANXA11, ANXA13, ANXA2, ANXA3, ANXA4, ANXA5, ANXA6, ANXA7, AOC1, AP1B1, AP1G1, AP1M1, AP1S1, AP1S2, AP2A1, AP2B1, AP2M1, AP2S1, AP3D1, APBB1IP, APCS, APEH, APEX1, APH1A, APIP, APMAP, APOA1, APOA4, APOB, APOC1, APOD, APOE, APOF, APOH, APOL1, APOM, APP, APPL1, APPL2, APRT, AQP5, ARCN1, ARF3, ARF4, ARF5, ARF6, ARG1, ARHGAP1, ARHGAP27, ARHGDIA, ARHGDIB, ARHGEF16, ARL1, ARL8B, ARPC1B, ARPC2, ARPC3, ARPC4, ARPC5, ARRB2, ARRDC1, ARSA, ARSB, ASAH1, ASAH2, ASGR1, ASL, ATG3, ATIC, ATP10B, ATP11B, ATP1A1, ATP1B1, ATP1B3, ATP2A1, ATP2A2, ATP5F1A, ATP5F1B, ATP5F1C, ATP5MF, ATP5MG, ATP5MK, ATP5PB, ATP5PO, ATP6V0A1, ATP6V0D1, ATP6V1A, ATP6V1B2, ATP6V1E1, ATP6V1G1, ATP6V1H, ATP8A1, ATP8B1, ATP9A, ATRN, AUH, AZGP1, AZU1, B2M, B3GNT3, B3GNT7, B3GNT8, BACE1, BACE2, BAIAP2, BAIAP2L1, BAIAP2L2, BANF1, BAX, BCAT2, BCHE, BDH2, BKGD, BLMH, BLVRA, BLVRB, BMP1, BPGM, BPHL, BPI, BPIFB1, BPNT1, BROX, BSG, BST1, BST2, BTD, BTN1A1, BUB3, C1QA, C1QB, C1QBP, C1QC, C1R, C1RL, C1S, C2, C3, C4BPA, C4BPB, C4B_2, C5, C5AR1, C6, C6orf58, C7, C8A, C8B, C8G, C9, CA1, CA2, CA3, CA4, CA6, CAB39, CACYBP, CALM1, CALML4, CALR, CAMK2D, CAMK2G, CAMP, CAND1, CANT1, CAP1, CAPG, CAPN1, CAPN2, CAPN5, CAPN7, CAPNS1, CAPZA1, CAPZA2, CAPZB, CARD9, CASP14, CASP3, CASP6, CASP7, CASQ1, CAT, CAV1, CBLC, CBLIF, CBR1, CC2D1A, CCL15, CCT2, CCT3, CCT4, CCT5, CCT6A, CCT7, CCT8, CD109, CD14, CD151, CD163, CD177, CD248, CD2AP, CD300LF, CD36, CD44, CD47, CD55, CD58, CD59, CD5L, CD63, CD82, CD9, CDA, CDC42, CDC50A, CDC50B, CDC5L, CDCP1, CDH1, CDH17, CDHR2, CDHR5, CEACAM1, CEACAM20, CEACAM5, CEACAM6, CEACAM7, CEACAM8, CEL, CELA2A, CELA2B, CELA3A, CELA3B, CEMIP2, CENPN, CES2, CFAP36, CFB, CFD, CFH, CFHR1, CFHR2, CFHR5, CFI, CFL1, CFP, CFTR, CHI3L1, CHIT1, CHMP2A, CHMP2B, CHMP3, CHMP4A, CHMP4B, CHMP4C, CHP1, CHP2, CHST5, CIB1, CKB, CKM, CKMT1B, CLCA1, CLCA4, CLDN15, CLDN3, CLDN7, CLEC11A, CLEC3B, CLEC4F, CLEC5A, CLIC1, CLINT1, CLPS, CLPX, CLRN3, CLTC, CLU, CMBL, CMPK1, CNDP2, CNP, COL1A1, COL1A2, COL3A1, COL4A1, COL4A2, COL5A1, COL5A2, COL6A1, COL6A2, COL6A3, COMP, COPA, COPB1, COPB2, COPG1, COPZ1, CORO1A, CORO1B, CORO1C, CORO7, COTL1, COX5B, CP, CPA1, CPA2, CPA5, CPB1, CPB2, CPE, CPM, CPN1, CPN2, CPNE1, CPNE2, CPNE3, CPNE8, CPO, CPOX, CPPED1, CPQ, CPS1, CPT1A, CPT2, CPVL, CR1, CRB3, CRISP3, CRK, CRKL, CRNN, CRP, CRYL1, CRYZ, CSK, CSNK1A1, CSNK1G1, CSNK1G2, CSRP1, CSRP3, CST1, CST2, CST3, CST7, CSTA, CSTB, CTBS, CTDSP1, CTHRC1, CTNNA1, CTNND1, CTRB2, CTRC, CTRL, CTSA, CTSB, CTSC, CTSD, CTSE, CTSG, CTSH, CTSL, CTSS, CTSZ, CUBN, CUTC, CUZD1, CXADR, CXCR1, CXCR2, CYB5A, CYB5B, CYB5R3, CYBA, CYBB, CYBRD1, CYCS, CYFIP1, CYFIP2, CYP4F3, CYRIB, CYSTM1, DAB1, DAD1, DARS1, DBI, DCD, DCN, DCXR, DDAH1, DDB1, DDC, DDOST, DDT, DDX1, DDX39A, DDX39B, DDX3X, DECR1, DEFA3, DEFA5, DERA, DHRS11, DHRS7, DHRS9, DHX9, DIAPH1, DIP2B, DLAT, DLD, DLST, DMBT1, DNAJA1, DNAJA2, DNAJB11, DNAJC13, DNAJC5, DNASE1, DNASE2, DNM2, DNPEP, DOP1B, DPEP1, DPP3, DPP4, DPP7, DPYD, DPYSL2, DSC1, DSC2, DSG1, DSG2, DSP, DSTN, DTD1, DUOX2, DUOXA2, DUT, DYNC1H1, DYNLL1, DYSF, EBP, ECH1, ECHS1, ECI1, ECM1, EDIL3, EEF1G, EEF2, EFEMP1, EFHD2, EFR3A, EHD1, EHD4, EIF1B, EIF2S1, EIF2S3, EIF3B, EIF3CL, EIF3D, EIF3I, EIF3L, EIF4A1, EIF5A, EIF6, ELANE, EMILIN1, EML2, EML4, ENO1, ENOPH1, ENPEP, ENPP2, ENPP3, ENPP4, ENPP7, ENTPD1, ENTPD8, EPB42, EPCAM, EPDR1, EPHA2, EPHX1, EPHX2, EPN1, EPRS1, EPS8, EPS8L1, EPS8L2, EPS8L3, EPX, ERAP1, ERAP2, ERLIN2, ERO1A, ERP44, ESD, ETF1, ETFA, ETFB, ETFDH, ETHE1, EVC2, EZR, F10, F11R, F12, F13A1, F13B, F2, F3, F5, F9, FABP1, FABP2, FABP3, FABP5, FABP6, FAH, FAHD1, FAM151A, FAM3B, FAM3C, FAM3D, FARSB, FASN, FBLN1, FBLN5, FBN1, FBN2, FBP1, FBP2, FBXO6, FBXO7, FCAR, FCGBP, FCGR1A, FCGR2A, FCGR3A, FCN1, FCN3, FDPS, FER1L6, FERMT1, FERMT3, FETUB, FFAR4, FGA, FGB, FGG, FGL1, FGR, FHL1, FHL3, FIS1, FKBP1A, FKBP4, FLNA, FLNB, FLNC, FLOT1, FLOT2, FN1, FOLH1, FRK, FSCN1, FSTL1, FTH1, FTL, FUCA1, FUCA2, FUT3, FXYD3, G6PD, GAA, GALC, GALE, GALM, GALNS, GALNT1, GALNT2, GALNT4, GALNT7, GANAB, GAPDH, GAPDHS, GARS1, GART, GBA1, GBE1, GC, GCA, GCHFR, GCLC, GCLM, GDA, GDI1, GDI2, GDPD3, GFM2, GFPT1, GFUS, GGCT, GGH, GGT1, GHITM, GIPC1, GIPC2, GKN2, GLB1, GLDC, GLIPR2, GLO1, GLOD4, GM2A, GMDS, GMFG, GMPPB, GMPR2, GNA11, GNA13, GNAI1, GNAI2, GNAI3, GNAQ, GNAS, GNB1, GNB2, GNG12, GNPDA1, GNPNAT1, GNS, GOLGA7, GOLGB1, GOT1, GOT2, GP2, GPA33, GPD1, GPD2, GPI, GPLD1, GPRC5A, GPRC5C, GPX1, GPX3, GPX4, GRB2, GRB7, GRIN3A, GRK2, GRN, GRTP1, GSDME, GSK3A, GSN, GSPT1, GSR, GSS, GSTA1, GSTM1, GSTO1, GSTP1, GSTT1, GTPBP10, GUCY2C, GUSB, GYG1, GYS1, GZMA, H1-0, H1-4, H1-5, H2BC12, H4C16, H6PD, HADH, HADHA, HADHB, HAGH, HARS1, HBA2, HBB, HBD, HBE1, HBG1, HBG2, HCK, HDLBP, HEBP1, HERC4, HEXA, HEXB, HFE, HGD, HGFAC, HHLA2, HIBADH, HIBCH, HK1, HK2, HK3, HKDC1, HLA-B, HLA-C, HLA-DMA, HLA-DMB, HLA-DPA1, HLA-DPB1, HLA-DRA, HLA-DRB1, HLA-DRB3, HLA-DRB5, HLA-G, HM13, HMGB1, HMGB2, HMGCS1, HMGCS2, HNRNPA1L3, HNRNPA2B1, HNRNPC, HNRNPK, HNRNPU, HNRNPUL2, HP, HPCAL1, HPGD, HPR, HPRT1, HPX, HRG, HSD11B2, HSD17B10, HSD17B11, HSD17B2, HSD17B4, HSDL2, HSH2D, HSP90AA1, HSP90AB1, HSP90B1, HSPA1A, HSPA1L, HSPA4, HSPA4L, HSPA5, HSPA8, HSPA9, HSPD1, HSPE1, HSPG2, HSPH1, HTATIP2, HTRA1, HTT, HYOU1, IAH1, IARS1, ICAM3, IDE, IDH1, IDH2, IDH3A, IDH3B, IDI1, IFI16, IFI30, IGF2R, IGFALS, IGFBP2, IGFBP4, IGFBP6, IGFBP7, IGLL5, IL18R1, IL1RAP, ILDR1, ILF2, IMPA1, IMPDH2, IQGAP1, IQGAP2, ISOC1, ISOC2, IST1, ITCH, ITGA1, ITGA2, ITGA3, ITGA6, ITGAM, ITGAV, ITGAX, ITGB1, ITGB2, ITGB4, ITGBL1, ITIH1, ITIH2, ITIH3, ITIH4, ITLN1, ITLN2, IVD, JAKMIP3, JAML, JCHAIN, JUP, KALRN, KARS1, KATNA1, KCNAB2, KCTD12, KDELR1, KDELR2, KIF5C, KLK1, KLK10, KLK6, KLK7, KLKB1, KNG1, KPNB1, KPRP, KRAS, LAMA2, LAMA3, LAMA4, LAMB1, LAMC1, LAMP1, LAMP2, LAP3, LARS1, LASP1, LBP, LBR, LCAT, LCN1, LCN15, LCN2, LCP1, LCT, LDB3, LDHA, LDHAL6B, LDHB, LEFTY2, LEPR, LGALS3, LGALS3BP, LGALS4, LGALS9, LGALS9B, LHFPL2, LHPP, LILRA6, LIN7C, LIPA, LIPF, LMAN1, LMAN2, LMNA, LMNB1, LNPEP, LNX2, LPCAT3, LPO, LRG1, LRP1, LRRC57, LRRC59, LSM2, LSM3, LSM4, LSM8, LSR, LTA4H, LTB4R, LTBP1, LTF, LUM, LXN, LY6D, LYN, LYPLA1, LYPLAL1, LYSMD3, LYVE1, LYZ, M6PR, MACC1, MACROH2A1, MAL2, MAN1A1, MAN2A1, MAN2B1, MANBA, MANF, MAOA, MAOB, MAP7D2, MAPK1, MAPK14, MARCKS, MASP1, MAT2A, MBL2, MCCC2, MCEMP1, MDH1, MDH2, ME1, ME2, MELTF, MEP1A, MEP1B, MFAP4, MFGE8, MGAM, MGAM2, MGLL, MGST1, MGST2, MGST3, MICAL1, MIF, MINK1, MIS12, MITD1, MLEC, MME, MMP1, MMP2, MMP8, MMP9, MNDA, MOB1B, MOGS, MPO, MPST, MRC1, MS4A12, MSN, MT-CO2, MT-CYB, MT-ND4, MTAP, MTTP, MUC1, MUC12, MUC13, MUC17, MUC2, MUC3A, MUC4, MUC5AC, MUC5B, MUC6, MVB12A, MVD, MVP, MYADM, MYBPC1, MYBPC2, MYDGF, MYH1, MYH14, MYH2, MYH3, MYH4, MYH6, MYH7, MYH9, MYL1, MYL11, MYL12B, MYL2, MYL6, MYO15B, MYO1A, MYO1B, MYO1C, MYO1D, MYO1E, MYO1F, MYO1G, MYO5A, MYO7B, MYO9B, MYOF, MYOM2, NAALADL1, NADK, NADSYN1, NAGA, NAGK, NAGLU, NAMPT, NAP1L1, NAPA, NAPG, NAPRT, NARS1, NBEAL2, NCF2, NCF4, NCKAP1L, NCSTN, NDUFB10, NDUFV1, NEDD4L, NHERF1, NHERF2, NHLRC3, NIBAN1, NIBAN2, NID1, NIF3L1, NIPSNAP2, NIPSNAP3A, NIT1, NIT2, NLRP6, NME1, NME2, NMT1, NNT, NOMO3, NOS2, NOSTRIN, NOX1, NOXO1, NPC1, NPC1L1, NPC2, NPEPL1, NPEPPS, NPM1, NPTN, NQO1, NQO2, NRAS, NRDC, NSDHL, NSF, NT5C2, NT5DC1, NT5E, NUCB1, NUCLEOLIN, NUDC, NUDT5, NXF1, NXPE2, OAF, OAT, OCIAD1, OCIAD2, OCLN, OGDH, OLA1, OLFM4, OLFML3, ORM1, ORM2, OSTF1, OTC, OTOP2, OTUB1, P2RX4, P4HB, PA2G4, PAAF1, PABPC1, PACSIN2, PADI2, PADI4, PAFAH1B1, PAFAH1B3, PAICS, PAK4, PALS1, PAM, PARK7, PARP4, PATJ, PAXX, PC, PCBD1, PCBP1, PCBP2, PCCA, PCCB, PCK2, PCNT, PCOLCE, PCYOX1, PCYT1A, PDCD10, PDCD6, PDCD6IP, PDIA3, PDIA4, PDIA6, PDLIM1, PDXK, PDXP, PDZK1, PEBP1, PEF1, PEPD, PF4, PFAS, PFKL, PFKP, PFN1, PGA4, PGAM1, PGAP6, PGC, PGCKA1, PGD, PGK1, PGLYRP1, PGLYRP2, PGM1, PGM2, PGM2L1, PGP, PHB1, PHB2, PHLDA3, PI3, PI4KA, PICALM, PIGR, PIP, PIP4K2C, PIP4P2, PIP5K1B, PITHD1, PITPNA, PKM, PKN2, PKP1, PLA2G10, PLA2G1B, PLA2G2A, PLAUR, PLB1, PLBD1, PLBD2, PLCB3, PLCD1, PLCG2, PLD1, PLEC, PLEK, PLEKHA1, PLG, PLOD1, PLP2, PLPP1, PLPP2, PLS1, PLSCR1, PLSCR4, PLTP, PMM2, PNLIP, PNLIPRP2, PNP, PNPO, PNPT1, POLR2H, PON1, POR, PPA1, PPA2, PPFIA3, PPIA, PPIB, PPIL1, PPP1CB, PPP1CC, PPP2CB, PPP2R1A, PPP3CA, PPP3R1, PRCP, PRDX1, PRDX2, PRDX3, PRDX4, PRDX5, PRDX6, PREP, PRG2, PRG3, PRG4, PRKACA, PRKACB, PRKAG1, PRKAR1A, PRKAR2A, PRKCB, PRKCD, PRKCSH, PRKDC, PRKG2, PRMT1, PROCR, PROM1, PROS1, PRPF19, PRPS1, PRPSAP1, PRSS1, PRSS2, PRSS23, PRSS3, PRSS57, PRSS8, PRTN3, PRXL2A, PSAP, PSAT1, PSCA, PSMA1, PSMA2, PSMA3, PSMA4, PSMA5, PSMA6, PSMA7, PSMB1, PSMB10, PSMB2, PSMB3, PSMB4, PSMB5, PSMB6, PSMB7, PSMB8, PSMB9, PSMC2, PSMC3, PSMC5, PSMD1, PSMD11, PSMD12, PSMD13, PSMD14, PSMD2, PSMD3, PSMD6, PSMD7, PSME1, PSME2, PSMF1, PTER, PTGES3, PTGR1, PTGR2, PTGS1, PTGS2, PTK2B, PTP4A2, PTPA, PTPN6, PTPRB, PTPRC, PTPRE, PTPRH, PTPRJ, PTX3, PUF60, PWWP3A, PYCARD, PYGB, PYGL, PYGM, QARS1, QDPR, QPCT, QPRT, QSOX1, RAB10, RAB11A, RAB11FIP1, RAB13, RAB14, RAB18, RAB1A, RAB20, RAB21, RAB22A, RAB25, RAB27A, RAB27B, RAB2A, RAB31, RAB32, RAB35, RAB3D, RAB4B, RAB5A, RAB5B, RAB5C, RAB6A, RAB7A, RAB8A, RAB8B, RABGGTA, RAC1, RAC2, RACK1, RAD23B, RALA, RALB, RAN, RAP1A, RAP2B, RAPGEFL1, RARS1, RBBP4, RBKS, RBP2, RBP4, RCC2, RDX, REEP6, REG1A, REG1B, REG3A, REG4, RETN, REXO2, RGN, RHCG, RHOA, RHOC, RHOF, RHOG, RHPN2, RIDA, RNASE1, RNASE2, RNASE3, RNASE4, RNASET2, RNF128, RNF149, RNH1, RNPEP, RO60, RP2, RPIA, RPL10A, RPL12, RPL13, RPL13A, RPL14, RPL15, RPL17, RPL18, RPL18A, RPL21, RPL22, RPL24, RPL27A, RPL28, RPL3, RPL30, RPL35, RPL35A, RPL36A, RPL4, RPL5, RPL6, RPL7, RPL7A, RPLP0, RPLP2, RPN1, RPN2, RPS10, RPS11, RPS13, RPS14, RPS15A, RPS16, RPS17, RPS18, RPS2, RPS23, RPS24, RPS3, RPS3A, RPS4X, RPS6KA1, RPS7, RPS8, RPS9, RPSA2, RRAGB, RRAGC, RRAS, RRAS2, RRM2B, RTCA, RTN3, RTN4, RUVBL2, S100A10, S100A11, S100A12, S100A13, S100A14, S100A16, S100A4, S100A6, S100A7, S100A8, S100A9, S100B, S100G, S100P, SAA1, SAA4, SACM1L, SAFB2, SAMM50, SCARB1, SCARB2, SCIN, SCPEP1, SDCBP, SDCBP2, SDF4, SDHA, SDHB, SEC13, SEC14L4, SEC23A, SEC23B, SEC24C, SEC24D, SEC31A, SEC61A1, SELENBP1, SELENOP, SEMA7A, SEPHS1, SEPTIN7, SEPTIN9, SERPINA1, SERPINA10, SERPINA3, SERPINA4, SERPINA5, SERPINA6, SERPINA7, SERPINB1, SERPINB10, SERPINB12, SERPINB2, SERPINB3, SERPINB4, SERPINB5, SERPINB6, SERPINB8, SERPINB9, SERPINC1, SERPIND1, SERPINE1, SERPINE2, SERPINF1, SERPINF2, SERPING1, SERPINI2, SET, SF3B3, SFN, SFTPB, SGSH, SH3BGRL, SH3BGRL3, SH3BP4, SHANK3, SHBG, SHC1, SHMT1, SHMT2, SI, SIAE, SIGLEC5, SIGMAR1, SIL1, SIRPA, SKP1, SLC10A2, SLC11A2, SLC12A9, SLC13A2, SLC15A1, SLC15A4, SLC16A1, SLC16A3, SLC1A1, SLC23A1, SLC25A1, SLC25A11, SLC25A24, SLC25A3, SLC25A4, SLC25A5, SLC26A2, SLC26A3, SLC28A2, SLC2A1, SLC2A3, SLC2A5, SLC30A7, SLC31A1, SLC35B2, SLC36A1, SLC37A2, SLC39A4, SLC3A1, SLC3A2, SLC44A1, SLC44A2, SLC44A4, SLC46A1, SLC4A1, SLC5A1, SLC6A14, SLC6A19, SLC6A20, SLC6A6, SLC7A9, SLC9A3, SLK, SLPI, SMAD1, SMIM22, SMIM24, SMPD3, SMPDL3A, SMPDL3B, SMR3B, SNAP23, SND1, SNRNP70, SNRPA1, SNRPB, SNRPD1, SNRPD2, SNRPD3, SNRPF, SNX33, SNX9, SOD1, SOD2, SOD3, SORD, SORL1, SPARC, SPAST, SPCS3, SPINT1, SPON2, SPP2, SPPL2A, SPRR2E, SPRYD4, SPTAN1, SPTBN1, SQOR, SRC, SRCAP, SRGN, SRI, SRM, SRPX, SRSF3, SSR1, SSR4, ST13, ST14, ST6GALNAC1, STAP2, STAT1, STAT3, STAT5A, STIP1, STK10, STK24, STK25, STK26, STOM, STX19, STX3, STXBP2, STXBP6, STYK1, SUB1, SUCLA2, SUCLG1, SUCLG2, SULT1A1, SULT1A3, SULT2A1, SUMF2, SUMO3, SURF4, SUSD2, SVEP1, SYK, SYNGR2, SYPL1, SYTL2, SYTL4, TAGLN2, TALDO1, TAOK1, TAOK3, TARDBP, TARS1, TBC1D10A, TBXAS1, TC2N, TCHH, TCN1, TCP1, TEKT2, TEP1, TEX11, TF, TFF2, TFF3, TFG, TFRC, TGFBI, TGM3, THAP11, THAP4, THBS1, THBS2, THEMIS2, THOP1, TIMP1, TIMP2, TKFC, TKT, TLN1, TLR3, TLR7, TM4SF20, TM9SF2, TM9SF3, TM9SF4, TMBIM1, TMC4, TMC5, TMED10, TMED2, TMED4, TMED5, TMED7, TMED9, TMEM106B, TMEM150B, TMEM167A, TMEM205, TMEM236, TMEM33, TMEM45B, TMIGD1, TMPRSS11D, TMPRSS15, TMPRSS2, TNNC1, TNNC2, TNNI1, TNNI2, TNNT1, TNNT3, TOLLIP, TOM1L1, TOP2B, TP53I3, TPI1, TPK1, TPM1, TPM3, TPM4, TPMT, TPP1, TPP2, TPT1, TRANK1, TREH, TRIM26, TSG101, TSN, TSNAX, TSPAN1, TSPAN14, TSPAN6, TSPAN8, TST, TTC38, TTN, TTR, TTYH3, TUBA1B, TUBB4B, TUFM, TUT1, TWF2, TXN, TXN2, TXNDC17, TXNDC5, TXNIP, TXNL1, TXNRD1, TXNRD2, TYMP, UAP1, UBA1, UBB, UBE2D3, UBE2L3, UBE2N, UBE2V1, UBL3, UBR4, UEVLD, UFD1, UGDH, UGGT1, UGP2, UGT2B17, UMOD, UNC13D, UPF1, UPP1, UQCRC1, UQCRC2, UROC1, UROD, USH1C, USO1, USP14, USP15, USP5, USP6NL, VAMP7, VAMP8, VAPA, VASN, VASP, VAT1, VBP1, VCAN, VCL, VCP, VDAC1, VDAC2, VDAC3, VIL1, VILL, VIM, VKORC1L1, VNN1, VNN2, VPS25, VPS26A, VPS26B, VPS28, VPS29, VPS35, VPS37B, VPS4A, VPS4B, VSIG1, VTA1, VTN, VWA5A, VWF, WARS1, WBP2, WDR1, WDR44, XDH, XPNPEP1, XPNPEP2, XPO1, XRCC5, XRCC6, YARS1, YES1, YWHAB, YWHAE, YWHAG, YWHAH, YWHAQ, ZC3HAV1, ZG16, ZG16B, ZMPSTE24, ZNF256

Column: 41598_2026_35255_MOESM2_ESM.pdf-1-Antigen
Genes (6): CD63, CD9, LAMP1, LGALS3BP, OLFM4, S100A9
